Paper: PMC10623811
Gene lists read by software from the paper's tables and supplementary files (Rummagene). Names were converted to human gene symbols, whatever the organism studied; row order is not kept.

Column: 13071_2023_6012_MOESM4_ESM.xlsx-Raw_data_all_sizes_in_microns-Code
Caption: Morphometrical analysis is shown in Additional file **4**  Additional file 4: Excel spreadsheet (.xlsx). Raw data of all measurements performed on recovered Thelazia specimens
Genes (8): BTN1A1 GRP HDAC2 HDAC3 HDAC4 HDAC5 TNFSF10 TNFSF15
